Paper: PMC12660382
Gene lists read by software from the paper's tables and supplementary files (Rummagene). Names were converted to human gene symbols, whatever the organism studied; row order is not kept.

Column: 41467_2025_65653_MOESM1_ESM.pdf-0-Target
Genes (10): TUBB3, MITF, LHX2, PAX6, FZD7, PAX3, VSX2, OTX2, AQP1, MYL9

Column: 41467_2025_65653_MOESM3_ESM.xlsx-Sheet1-M-Str
Genes (98): F3, TMEM100, PCOLCE, PDLIM1, VMO1, NR2F1, STC1, PAPPA, RGS5, CHI3L2, OLFML3, PTGS2, DCN, PTN, HSD11B1, RBP4, CEMIP, IGFBP4, NOVA1, WNT6, IGFBP6, EFEMP1, NDNF, TGM2, PTGDS, PLPP3, MRC2, CYP1B1, RAMP2, S100A4, BST2, APOD, CP, TMEM176B, PLAC9, RARRES1, NNMT, CFD, TSC22D1, BASP1, PID1, PRRX1, OGN, TPM2, TMEM176A, C1S, DIO2, PDPN, DIRAS3, IFITM1, ITIH5, MYOC, SCARA5, BGN, AKR1C1, MFAP4, TCF4, ETNPPL, VCAM1, EFNB2, EDN3, COLEC12, COL6A2, SPINT2, FBN1, VEGFA, FBLN1, SOD3, DPYSL3, FOXC1, HGF, LSP1, WIF1, CAMK2N1, PITPNC1, ODAD3, CDH11, PITX2, COXFA4L2, FMOD, ARHGAP29, C1R, ECRG4, OMD, SDC2, CLMP, SAMD11, ABCA8, ADIRF, KIAA0040, IGFBP5, KRT17, PDGFRA, FILIP1, TFAP2B, PTGER2, MXRA5, TGFBI

Column: 41467_2025_65653_MOESM3_ESM.xlsx-Sheet1-NM-Str
Genes (99): CRYL1, MITF, CD63, SDCBP, MLANA, GSTA4, RNH1, MBP, ITGB1BP1, PEBP1, SPP1, AP1S2, RPS4X, ASAH1, EIF4A2, ANXA5, SEC11C, NEDD4L, CPEB2, VAT1, EFHD1, TYRP1, LDHB, MICOS10, CIRBP, ABCB5, LZTS1, RPL36AL, COMT, STMN1, PMEL, STXBP1, MET, SOX10, PIR, BCAN, RPL19, TRPM1, TYR, HEBP1, SYNPR, KCNJ13, GPR143, TRIB2, METTL9, CDH19, FAHD2B, ZNF106, FGFBP2, BCL2A1, LGI4, AKAP12, GPNMB, PTTG1IP, MLPH, FTH1, LONP2, AFF3, ST3GAL4, PPDPF, SERPINI1, CD44, TOMM7, SNCA, CAV1, S100B, NBL1, S100A1, RPLP1, QPCT, AMD1, RPS28, PAX3, MXI1, HHATL, BRI3, NDUFA13, RAMP1, CITED1, ADGRG1, RAB38, CYGB, EDNRB, ACTG1, CD59, CHCHD6, UBL3, CRTAC1, APOE, CD82, AIF1L, CAV2, VIM, RPL37A, H2AZ1, EIF1, STK32A, HPGD, GNAS

Column: 41467_2025_65653_MOESM3_ESM.xlsx-Sheet1-IrisMus
Genes (94): RBM24, NXN, WNT16, NTM, PRPH, PALLD, P3H2, RAX, GALNT14, TMEM158, PCP4, FBP2, SYNDIG1, DTNA, ERICH5, NEBL, JCAD, HPD, CHRDL1, CYS1, MAB21L2, FRZB, CCBE1, TSPAN2, KRT19, TRPM3, TACC2, FAM107A, NEXN, CNN1, MEIS2, ATP6V1C2, LTBP1, CBFA2T3, HSPB8, PRKAA2, GABRB2, FSTL5, PLD5, CRB2, SYT1, PRLR, SNCAIP, PCSK1N, NTF3, CDH2, CNTNAP3B, SPOCK1, PKP2, CDH6, DACH1, SLC35D3, SCG5, GPM6A, WWC1, SPAG17, SLC38A1, IRAG1, SFRP1, WNT5A, CRISPLD2, IQGAP2, TSPAN12, SIX3, FGF13, AQP1, LHX2, CAP2, PAX6, RPRM, MAMDC2, DGKG, JAM2, SLITRK5, SLC7A2, PLPP4, MYO7A, LMO1, PDE1A, HSD17B2, CNTNAP3, NCCRP1, KCND3, TTC9, JPH2, PHYHIPL, GRID2, PLCXD3, MSRB3, SPOCK3, THY1, MYH11, NPR3, PGM5

Column: 41467_2025_65653_MOESM3_ESM.xlsx-Sheet1-Macro
Genes (100): MSR1, HAMP, C1QC, LYVE1, MARCO, FCGR1A, MS4A7, IL18, CD93, HLA-DQA1, FOLR2, APBB1IP, C1QB, IL1RN, CD86, LY86, ITGAX, PIK3AP1, GMFG, HAVCR2, CD53, FCER1G, HLA-DQB1, AIF1, SLA, S100A8, NLRP3, LYZ, CCRL2, DOK2, EVI2B, HLA-DRB5, PLEK, CLEC7A, NCF4, GPR84, F13A1, RGS1, ADAM28, ALOX5AP, WAS, C1orf162, KCNMA1, CD300A, TLR2, MS4A6A, TYROBP, RAC2, GPR34, IL10RA, FPR1, LAIR1, CCR1, PLAU, CCL3, HCST, CD163, ITGB2, FGL2, VSIG4, OLR1, CCL4, PTPRC, CD84, SLCO2B1, FGR, CD37, BCAT1, MS4A4A, C5AR1, HLA-DRA, GPR183, C1QA, SAMSN1, RNASE6, IL1B, IRF8, LAPTM5, FCGR2A, MRC1, HCLS1, TREM2, HCK, FCGBP, LCP1, CCL3L1, EVI2A, CYBB, S100A9, CD69, GNA15, FCGR2B, SLC2A5, CSF1R, EMB, LCP2, FCGR3A, TAGAP, DOCK2, C3AR1

Column: 41467_2025_65653_MOESM3_ESM.xlsx-Sheet1-Vessel
Genes (98): SOX18, CASQ2, FN1, VWF, GUCY1B1, PCDH1, IL32, COL4A1, ITIH5, TINAGL1, NRARP, TMEM47, ENTPD1, CD93, CRIP1, PECAM1, ANGPT2, THBD, SLCO3A1, FRZB, FILIP1L, RCAN2, CLDN5, ADAMTS9, HRC, MYH11, COX4I2, MSRB3, CNN1, NFASC, LRRC32, MMRN2, GPIHBP1, ANKRD29, GGT5, SLIT3, GIMAP7, RASL12, EMP2, CX3CL1, NPDC1, CD34, CACNA1C, GUCY1A1, LMCD1, TM4SF18, ADCY4, GJA4, EDIL3, BTNL9, CDH5, SMOC2, ESAM, COL4A2, ICAM2, APOLD1, PRSS23, TCF15, ACKR3, EBF1, NTN4, LDB2, NOSTRIN, IFI27, FABP4, NEURL1B, ADGRL4, ZEB1, ANGPTL4, CLEC3B, PPP1R14A, FRMD4A, CYYR1, TCIM, COL14A1, NRGN, ISG15, PLN, PODXL, SLC38A11, C2CD4B, ADAMTS1, HEYL, WFDC1, NOTCH3, ECSCR, EDNRA, GPR4, RCSD1, SPARCL1, CAVIN2, TIE1, IGFBP2, ADGRF5, BGN, TAGLN, FBLN2, CLEC14A

Column: 41467_2025_65653_MOESM4_ESM.xlsx-Sheet1-DOC
Genes (91): PHYHIPL, NELL2, COL2A1, TPI1, ATP1A2, PALMD, BEX1, IGFBP2, METRN, CDH6, CRACR2B, CDH2, COXFA4L2, NTNG2, RBP1, LY6H, LDHB, PCDH9, GCK, NR2F1, DES, RAX, AP1S2, DKK3, CLU, DAPL1, CA2, GPM6A, RSPH9, NTRK2, ALDH1A1, MSI2, WDR54, TUBB2B, NLRP1, TRPM3, PSAT1, COL9A1, MAP1B, CRB1, CHL1, NICOL1, CP, SIX6, CXCR4, RELN, ARX, ZIC1, CHD7, ENO2, FABP7, CDO1, ATP1B2, SOX2, SYT11, MAP6, CLGN, FEZF2, FZD3, SLITRK5, HMX1, DTNA, TRH, KIF5C, ENO1, SIX3, LHX2, STRA6, LRP2, CKB, PCSK1N, DACH1, ZIC2, CCK, PAX6, COLGALT2, MAB21L1, SCG5, S100B, NECAB2, CRB2, NKAIN4, ASRGL1, BNIP3, TUBA1A, TMEM47, ODC1, ERICH5, CENPV, UCHL1, PTH2

Column: 41467_2025_65653_MOESM4_ESM.xlsx-Sheet1-DOC-PE
Genes (99): CRISPLD1, SORBS2, AP1S2, SEZ6L2, SNCA, BMP7, TRPM3, SLC7A2, OC90, CA14, TSPAN10, VAT1L, PCP4, GMPR, PLD5, ATP6V1C2, WFDC1, GNGT1, PTK2B, MYRF, KCNJ13, CDH2, LY6H, HSD17B2, MITF, APOC1, SLC45A2, TYRP1, CLSTN2, FAM161A, RBP1, TYR, PTGDS, CHRNA3, ENO2, TMEM151A, BMP4, COL8A2, OTX2, MFAP3L, WSCD1, ABHD2, CYP27A1, TMEM176A, IGFBP7, TRPM1, TPRN, APOE, GEM, CDO1, NANOS1, DCT, TTLL4, GJA1, SLC6A15, GPR143, RGR, FRZB, ELN, SLC2A1, DUSP6, SDK2, PCSK1N, ACP5, PTP4A3, ATP1B1, SERPINF1, SLC29A4, PMEL, APLP1, RLBP1, CCNO, CRYAB, BEST1, GPM6A, SLC7A8, ALDH1A1, GSTP1, ADRA2C, CST3, GPNMB, COL8A1, IGFBP5, CLU, SIX3, PLPP2, SFRP5, PLIN2, TFPI2, BIRC7, SCG5, NICOL1, PLEKHB1, TMEM98, TTR, CNTN1, COTL1, TMEM176B, GNB3

Column: 41467_2025_65653_MOESM4_ESM.xlsx-Sheet1-RPE
Genes (96): LUC7L3, FSIP2, RGR, MYL9, ABHD2, SLC7A2, GOLGA8B, BIRC7, TTR, DTNA, TSPAN10, PMEL, FILIP1, HKDC1, GTF2I, MAT2A, TNFRSF14, NBEA, NRP2, COL4A3, FYB2, TIAM2, LENG8, ABCC5, SPOCD1, LIMD1, FRZB, LAMA1, SORBS2, TTLL4, DDX17, SLC7A8, INPP5K, BEST1, GRID2, PTPRG, ZMAT1, UNC5D, N4BP2L2, TRPM3, MFAP3L, LCNL1, VCL, COL8A1, SS18L1, SOX6, VEGFA, HYCC1, ATP6V1C2, PPM1B, SCAI, FAM221A, SEMA6D, RLBP1, PCBP3, MITF, WSB1, PABPN1, DDX5, STRIP2, TLE4, TRPM1, HSF4, WFDC1, ARGLU1, ABR, RDH5, SLC7A6, SLC5A3, SGIP1, PTK2B, SLC35G1, GOLGA8A, TTN, DUSP6, ITGAV, SNRNP70, ZNF589, ARID1B, SLC24A4, TYR, DAAM1, MYEF2, MYRF, STARD9, TYRP1, FAM13A, FAM161A, PNISR, NKTR, SUGP2, CPEB4, USP32, DCT, PLCB4, APC

Column: 41467_2025_65653_MOESM4_ESM.xlsx-Sheet1-M-POM
Genes (91): TCERG1L, KIT, PAG1, ROPN1B, CD79B, MLPH, LPAR6, BCAN, TTYH2, SERPINE2, ADRA2A, INPP4B, PLP1, MMP17, CHCHD6, PLPPR4, PMEL, NSG1, GPR143, BIRC7, ALX1, GMPR, AIF1L, HMG20B, MLANA, DSTYK, SLC1A4, ABCB5, TNFRSF14, TMCC2, MCHR1, CPQ, CRYM, TRIM63, LZTS1, MFSD12, CITED1, LGI3, ST3GAL6, SLC45A2, TBC1D16, MYO5A, TYRP1, TRPV2, PDLIM3, CAPN3, MCOLN3, SLC6A17, RAB27A, A2M, EDNRB, ASPA, MITF, MC1R, CYGB, MYO10, MEF2C, SNCA, VEPH1, SLC6A15, CHST9, ATP10A, DIPK1C, P2RX7, S100A1, GYPC, DCT, FMN1, CA8, CYTL1, CABLES1, LINGO1, S100B, SLC24A5, PAX3, CD44, MYLK, HPCAL1, PIR, ANKRD44, GPM6B, PLXNC1, SOX5, TYR, SOX10, AP1S2, ARMC9, FCRLA, PRKCB, TRPM1, HLA-DPA1

Column: 41467_2025_65653_MOESM4_ESM.xlsx-Sheet1-NM-POM
Genes (96): MRC2, COL5A1, SRPX, SFRP2, THY1, OGN, TWIST2, CAVIN1, TCF4, FRMD6, ANGPTL4, VCAN, COL12A1, NRP1, C12orf75, PLPP3, COL5A2, EMILIN1, CDH11, ADGRA2, F2R, COL14A1, ADAM12, LSAMP, RECK, EMP3, RCN3, PAPPA, FGFR1, MMP2, PRRX1, ZEB2, SNAI2, LAMA4, C1R, LOX, GAS1, EDNRA, ECM1, MFAP4, LGALS1, COL16A1, ENPP2, SPON1, P3H1, DDR2, ARHGAP28, IGSF10, PMP22, MRGPRF, ARHGAP24, FBN1, CD248, LUM, PTH1R, APCDD1, HTRA1, LTBP1, TWIST1, THBS1, MMP23B, CXCL12, GPC3, FKBP10, IL11RA, SLIT3, COLEC12, HAS2, CYP26B1, PTK7, COL4A2, LOXL2, CTSK, COL9A3, DPT, CDON, COL21A1, OLFML3, LRIG1, NKD2, C1S, PCDH18, PRELP, TMEM119, COL6A3, CREB3L1, PDGFRB, PMEPA1, CHSY1, EMX2, COL4A1, COL27A1, PDGFRA, PCOLCE, AEBP1, GADD45G
